Paper: PMC12450633 (part 2 of 2)
Source: Rummagene, which extracts columns of genes from supplementary tables. Genes are given as human symbols even where the study used another organism, and not in the table's order.

Column: mmc5.xlsx-Supplementary_Table_7-Gene
Genes (201): ACSL4, ADAMTS9, ADAMTSL1, ADGRB3, ADGRL2, ADK, ADRA1B, AKT3, ALDH1A2, ANK3, ANKS1A, ANXA4, AOPEP, APBA1, APP, ARHGAP15, ARHGAP24, ARHGEF10L, ARL15, ATP13A3, AUTS2, BICC1, BMPER, BRIP1, BTBD9, C11orf96, CACNA2D1, CARMIL1, CCBE1, CCL20, CFAP221, CFAP57, CHI3L1, CNTN4, COL3A1, CPM, CRP, CTNND2, CYP2B6, CYP3A4, CYP3A43, CYP3A7, CYP3A7-CYP3A51P, DACH1, DDIT4, DLGAP2, DMD, DOCK10, DOCK4, DPP4, DSCAML1, DTNA, EDA, EGFL7, EGFR, ELF3, ESRRG, EXT1, F8, FAT4, FGGY, FHIP1A, FIGN, FOXP1, FRMD4A, G6PC1, GADD45G, GLCCI1, GLIS3, GNA14, GOT1, GPM6A, GREM2, GRK5, HBA1, HBA2, HBB, HDAC8, HGF, HIF1A, HKDC1, HMCN1, HMOX1, HPR, ICAM1, IGFBP7, IGLL5, IL1RAPL2, ITGA9, KALRN, KAZN, KIAA1217, LAMA2, LBP, LDB2, LPGAT1, LRP1B, MACROD2, MAML2, MAP2, MAPK4, MBNL2, MECOM, MEIS1, MEIS2, MERTK, MGAM2, MRC1, MYOM1, NBPF14, NEBL, NEK10, NPIPB4, NPIPB5, NR1H4, NREP, NRG3, NTN4, P4HA1, PALLD, PALM2AKAP2, PARD3, PARP8, PBX1, PCCA, PCDH9, PCSK6, PDK4, PHLDB2, PKHD1, PLA2G5, PLEKHG1, PLPP1, PLPP3, PLXDC2, PNPLA3, PPARG, PPARGC1A, PRH1, PRKCH, PRKG1, PTPRD, R3HDM2, RAPGEF5, RARB, RASD1, RBMS3, RBPMS, RIPOR2, RIPOR3, RND1, ROBO2, SASH1, SDS, SEMA5A, SEMA6D, SERPINE1, SGK2, SKAP1, SLC16A10, SLC22A25, SLC25A37, SLC4A4, SLC7A5, SLC8A1, SLCO1B3, SMAD6, SORCS2, SOX4, SOX5, SOX6, SPDYE2, SPDYE2B, SPP1, SPSB1, ST18, ST6GALNAC3, STAB2, STEAP4, STOX2, SYNE1, SYNE2, TACC1, TCF7L1, TENM2, THBS1, TIAM1, TLCD4-RWDD3, TMTC1, TNFAIP8, TNFSF14, TOX, TPRG1, TRPM3, TRPS1, UGT1A10, UPB1, WDR72, ZEB2, ZFPM2, ZNF385D

Column: mmc6.xlsx-Table_S9_Predicted_promoters_o-Gene
Genes (842): AASDH, ABCB10, ABCD3, ABCD4, ABCG5, ABCG8, ABHD14A-ACY1, ABHD15, ABHD6, ABRACL, ABTB2, ACBD6, ACOX2, ACP2, ACTR3B, ADAM10, ADAM17, ADAMTSL3, ADGRE3, ADSS1, AFF4, AGMAT, AIFM2, AK4, AKAP13, AKIRIN1, AKR7L, ALDH1B1, ALDH8A1, ALG12, AMDHD1, AMER1, ANGPTL8, ANKLE2, ANKRA2, ANKRD16, ANKS1A, ANO10, AP1S2, APBA3, APOC3, APOC4, APOE, ARF4, ARFGAP2, ARHGAP1, ARHGAP32, ARHGEF12, ARHGEF28, ARID1A, ARID4A, ARK2N, ARL3, ARL6IP1, ARMC1, ARMC6, ARPC5, ARRDC1, ASB3, ASCC3, ASPG, ASS1, ASXL1, ATAD2, ATAD3A, ATF6, ATG13, ATG5, ATP11B, ATP6V0C, ATP6V0D1, AVPI1, B3GNT2, B9D1, BAG5, BAP1, BCAR3, BCAT2, BCL6B, BECN1, BHMT, BHMT2, BIVM, BLCAP, BLOC1S3, BLVRB, BNIP3, BSCL2, BTAF1, BTBD7, BTG1, BZW2, C14orf132, C18orf32, C1QTNF6, C1orf174, C21orf58, C2orf76, C5, C6orf62, C8A, C8orf33, C8orf82, CAMK1, CAMK2N1, CAMSAP3, CAND1, CAPN5, CAPRIN1, CARHSP1, CARNMT1, CARS2, CAT, CBLL1, CBX3, CBX4, CCAR2, CCDC107, CCDC126, CCDC127, CCDC134, CCDC138, CCDC3, CCDC43, CCDC57, CCM2, CD2BP2, CDC16, CDC5L, CDCA8, CDHR3, CDK2AP2, CDK5RAP1, CEBPB, CELF1, CELF6, CEP170B, CEP19, CFAP184, CFAP99, CHAC1, CHAC2, CHCHD10, CHD9, CHST13, CHST14, CIAO2A, CINP, CISD1, CLCN6, CLDN3, CLEC16A, CLIC4, CLMN, CLPTM1L, CMTM8, CNKSR2, CNNM3, CNNM4, CNOT7, CNOT9, CNTFR, COG3, COMMD3, COPG1, COXFA4L2, CPTP, CRTC3, CRYZL1, CSTF1, CTDP1, CTH, CTNS, CUL2, CYB5A, CYP2B6, CYP2C8, CYP2D6, CYP3A4, CYP4F2, CYREN, DAZAP1, DBI, DCP1A, DCUN1D2, DCXR, DDIT4, DDX11, DDX51, DEAF1, DENND11, DENND1A, DEPDC7, DERL3, DEXI, DGAT1, DGKD, DHCR24, DHRS4, DIDO1, DNAJB11, DNAJC12, DNAJC25, DNAJC30, DOK6, DSP, DUSP1, DUSP3, DUSP6, DYNLL2, DYNLT1, DYSF, EEF2, EEPD1, EFNA1, EFTUD2, EGLN2, EIF2D, EIF4H, EIF5B, ELF1, ELOVL2, EMC1, EMX1, ENPP1, ENTPD2, ENTPD5, EPHB4, EPHX2, EPN1, EPS15L1, ERAL1, ERAP2, ERBIN, ERGIC1, ERRFI1, ETFA, ETNK2, ETNPPL, EVPLL, EXOC3L4, EZH1, EZH2, EZR, F2, FAF1, FAH, FAHD2A, FAM161A, FAM169A, FAM20C, FAM81A, FANCA, FARS2, FASTK, FBL, FBXO22, FBXW5, FCHSD2, FIBIN, FKBP5, FKBPL, FNBP1L, FNBP4, FRAT1, FST, FTCD, FXYD1, FYTTD1, FZR1, G0S2, G6PC1, GADD45G, GADD45GIP1, GALE, GALNT10, GAMT, GARRE1, GATM, GCHFR, GFER, GFOD1, GHITM, GLI4, GLS2, GLT8D1, GLYAT, GLYCTK, GMCL1, GMFB, GMFG, GNA13, GNAO1, GNG7, GOT1, GPC1, GPC6, GPCPD1, GPR153, GPT, GRB14, GRB7, GREB1L, GRHPR, GSTZ1, GXYLT1, H2AC15, H4C2, H4C3, H6PD, HACD3, HACL2, HADH, HADHA, HAGH, HBEGF, HEATR6, HECTD1, HECTD4, HEY2, HHEX, HHIP, HIVEP1, HLA-DMA, HMCES, HNF1A, HNRNPR, HOOK3, HPS4, HSD11B1L, HSD17B10, HSD17B6, HSDL1, HSF2BP, HYKK, IDH3B, IDNK, IFI27L1, IFNGR1, IFT38, IFT81, IGFBP4, IGSF23, IL1RAP, INHBC, INPP5E, INSIG1, INTS13, IQCE, IRF2BP2, IRS2, ISM1, ITIH1, IVD, JARID2, JMJD4, KAT6A, KAT8, KATNAL1, KBTBD3, KCMF1, KCNK5, KDM2A, KDM4C, KDM6A, KIF1C, KIF22, KLF12, KLF15, KLF16, KLF3, KLF9, KLHL11, KLHL32, KMT2C, LAMA5, LARP1B, LCA5L, LCMT2, LDLR, LETM1, LIX1L, LMAN2, LMNB1, LONRF3, LPAR1, LPIN2, LRRC3, LRRC75B, LRRC8A, LRRC8B, LRSAM1, LSS, LYPD6, LYRM1, LZTS3, MAF, MAFB, MAFG, MAGI1, MAGI3, MAN1A2, MAN1C1, MAN2A2, MAN2C1, MAOB, MAPK8IP3, MBL2, MCHR1, MCRIP2, MED20, MED4, MED9, MEPCE, METTL2B, MFGE8, MFHAS1, MFN2, MGMT, MIB2, MIEF2, MLYCD, MMADHC, MMP11, MN1, MOAP1, MOB3A, MOGAT1, MORC2, MPC1, MPST, MRM3, MRPL40, MRPL41, MSH3, MT1G, MT1H, MT1X, MTERF3, MTHFSD, MTMR9, MTRF1, MTUS1, MXD4, MYL11, NADSYN1, NAGS, NAIF1, NAT2, NBPF1, NDRG3, NDUFA2, NDUFAF4, NDUFB10, NEDD4L, NEK4, NELFB, NFIC, NFKBIA, NHSL3, NINJ1, NIPA2, NIT2, NKIRAS1, NKRF, NOL11, NOL6, NOL7, NPC2, NPM1, NR1D1, NR2F6, NRL, NSMCE4A, NSUN5, NT5C3A, NT5DC1, NT5DC3, NTN1, NUDT13, NUDT16L1, NUDT18, NUDT4, NUDT6, NUDT7, NUGGC, NUP210, NUP85, ODC1, ORM2, OSBPL6, OSGEPL1, OTC, OXSR1, P4HB, PABPC4, PAK1IP1, PAK4, PALM2AKAP2, PALM3, PALS1, PANK1, PANO1, PAOX, PAQR5, PARD3, PATJ, PCBD2, PCGF5, PDLIM5, PDXP, PER1, PEX11A, PEX6, PGAM1, PGCKA1, PGP, PGPEP1, PHB2, PHF11, PHYHD1, PIM1, PINK1, PITHD1, PITPNC1, PKP2, PLD2, PLD6, PLEC, PLEKHA5, PLEKHH1, PLEKHH3, PLK3, PNPLA7, POFUT1, POLE, POLR1C, POLR3E, POLR3K, PPAN, PPARA, PPFIA1, PPFIA3, PPIA, PPIC, PPM1J, PPM1K, PPP1R12C, PPP1R16A, PPP1R3B, PPP1R3C, PPP2R1B, PPP6R1, PPP6R2, PPTC7, PRDM10, PRELID1, PRKACB, PRKCE, PRKCZ, PROZ, PRR14L, PRRC2B, PSAT1, PSD, PSD4, PSMC3, PSMC3IP, PSME4, PTCD3, PTK2B, PTOV1, PTPRU, PTS, PURB, PUSL1, PVR, PXT1, RAB12, RAB2A, RAB36, RAB3A, RAB4A, RAB5IF, RAB6A, RAB8A, RAC3, RAD23B, RAF1, RAI14, RAN, RANBP3, RANBP9, RAP1GDS1, RASSF5, RASSF8, RBM15B, RBM18, RBM33, RBP5, RDH10, REL, REPS2, REST, REV1, REXO4, RFESD, RFX3, RGN, RHBDD3, RHBDL3, RHOF, RIDA, RIPK4, RITA1, RNF139, RNF141, RNF152, RNF166, RNF167, RNF208, RNF34, ROCK2, ROGDI, RPF2, RPL10A, RPL7, RPLP2, RPN2, RPP14, RPS11, RPUSD4, RRP1, RRP8, RSRC2, RTN3, RUVBL2, RWDD2A, RYBP, S100A13, SALL1, SAMD11, SAMHD1, SARDH, SART3, SCAMP2, SCARB2, SCN5A, SEC14L4, SEC24A, SEC61A2, SELENOF, SENP5, SEPHS1, SERPINE1, SERPING1, SFSWAP, SH3BGRL2, SH3RF1, SHLD1, SHMT1, SIKE1, SIRT1, SIX5, SKI, SKIL, SLC10A1, SLC16A11, SLC1A1, SLC22A1, SLC22A3, SLC22A5, SLC25A27, SLC25A28, SLC25A30, SLC26A1, SLC27A2, SLC27A5, SLC33A2, SLC35E1, SLC37A1, SLC38A3, SLC43A1, SLC5A3, SLC66A2, SLC7A2, SLK, SLX4IP, SMAD7, SMARCB1, SMIM19, SMURF1, SNAPC2, SNAPC4, SNED1, SNRPD1, SNRPF, SNX2, SNX27, SOD1, SORL1, SPCS1, SPPL3, SPR, SQSTM1, SRP68, SRSF2, STARD7, STEAP3, STK16, STRBP, STXBP3, STXBP4, SUGCT, SUMO1, SUPT7L, SUSD6, SYNRG, TAF11, TAT, TBC1D14, TBC1D22A, TBXAS1, TDG, TDP1, TEAD1, TENT5C, TESK1, THAP4, THEM6, THOC7, TIMM44, TK1, TKT, TLCD2, TLCD4, TLE6, TMED9, TMEM107, TMEM120A, TMEM120B, TMEM14B, TMEM164, TMEM176A, TMEM181, TMEM201, TMEM214, TMEM250, TMEM254, TMEM59, TMEM69, TMEM82, TNRC18, TNRC6A, TNRC6B, TOMM40L, TOP3B, TP53INP1, TRAF7, TRIM8, TRIR, TRMO, TRMT61B, TRPM7, TSC22D2, TSKU, TSPAN9, TSTD2, TTC12, TTC21A, TTC38, TTC7B, TTR, TUBB2A, TUG1, TUT7, TXLNA, TXN, TXNDC11, TYMP, UBE2B, UBE2K, UBE2N, UBR4, UCHL5, UCK1, UFD1, UGT1A9, UGT2B10, UMAD1, UPF3A, USP3, USP35, USP37, USP42, VAC14, VAPA, VAV2, VCPIP1, VPS26A, VPS54, VSIG10, VSNL1, VWA1, WDCP, WEE1, WIZ, XPO5, YPEL2, YRDC, YWHAB, YWHAE, YWHAH, ZBED3, ZBTB16, ZBTB17, ZC3H6, ZCCHC24, ZDHHC18, ZFAND5, ZFP36L2, ZFPM1, ZFYVE27, ZIC2, ZNF181, ZNF217, ZNF324, ZNF326, ZNF45, ZNF471, ZNF48, ZNF487, ZNF592, ZNF75A, ZNF768, ZNF775, ZNF789, ZNF805, ZNF862, ZNFX1, ZSWIM4, ZSWIM7

Column: mmc7.xlsx-Supplementary_Table_10-Gene
Genes (923): A1CF, A2M, ABCA1, ABCC4, ABCC6, ABCC9, ABCD3, ABLIM1, ABRACL, ABRAXAS2, ABTB2, ACAA2, ACACB, ACKR3, ACO1, ACSF2, ACSL5, ACSM2A, ACSM3, ACVR1, ACVRL1, ADAM30, ADAMTS17, ADCK5, ADD1, ADGRG6, ADH7, ADI1, ADRA1A, ADSS1, AGAP1, AGXT, AHNAK, AHSG, AIG1, AK4, AKAP8L, AKIRIN2, AKR1C1, AKTIP, ALAS1, ALDH1A2, ALDH3A2, ALDOB, ALPI, ALPK3, ALPL, AMBP, AMFR, AMMECR1, AMMECR1L, AMPD3, AMZ1, ANGPTL4, ANKRD17, ANKRD22, ANKRD23, ANKRD33, ANKRD40, ANO1, ANO10, ANO6, AOAH, AP2S1, APBB2, APOA1, APOA5, APOC1, APOH, APOL3, AQP11, AQP9, ARG1, ARHGAP19, ARHGAP26, ARHGAP35, ARHGEF10L, ARHGEF16, ARL14, ARSA, ASAP3, ASB11, ASB13, ASCC1, ASIC5, ASL, ASS1, ATF7, ATF7IP2, ATOSA, ATP13A3, ATP1A1, ATP5MJ, ATP7B, ATP9A, ATRAID, ATXN1, BAAT, BCAT2, BCKDHB, BCL3, BCL7A, BCR, BDH1, BHMT2, BICRA, BIRC6, BNIP2, BNIP3, BOK, BRD3OS, BTBD3, C10orf105, C11orf86, C1orf226, C2orf42, C2orf72, C2orf76, C3orf18, CABLES1, CALCR, CAMK2N1, CAMTA1, CAPN12, CAPN5, CAPZB, CASZ1, CAT, CBLC, CBLN4, CCDC126, CCDC142, CCDC177, CCDC18, CCDC81, CCDC87, CCDC90B, CCL17, CCT5, CD28, CD55, CD82, CDA, CDC42BPG, CDC42EP2, CDC73, CDH1, CDH16, CDHR3, CDIN1, CDK3, CEBPA, CEBPB, CEBPG, CENPW, CENPX, CEP120, CEP57, CERK, CETP, CFAP263, CGNL1, CHD9, CHGA, CIB2, CIMIP4, CKM, CKMT2, CLIC4, CLINT1, CLMN, CLNS1A, CLPX, CMBL, CNDP1, CNDP2, CNKSR3, CNPY1, CNTFR, COL21A1, COL27A1, COMTD1, COPB2, COQ8A, COXFA4, CPEB3, CPN1, CPNE2, CPNE6, CPQ, CRCP, CRISP3, CRISPLD2, CRK, CRYBB3, CSN3, CSNK1D, CSRP1, CTIF, CTRL, CTSB, CTSH, CTSO, CTXND1, CUX1, CX3CR1, CXCR5, CXXC5, CYB5A, CYFIP2, CYP2B6, CYP2C18, CYP2E1, CYP2J2, CYP4F3, DAAM1, DAAM2, DAB1, DAB2IP, DAP, DCAF11, DCAKD, DCSTAMP, DCTD, DCXR, DDC, DDR2, DDX10, DDX56, DENND10, DENND1A, DFFA, DGAT2, DGCR6L, DGCR8, DGKD, DHCR24, DHRS1, DHRS3, DHRS4, DHX16, DICER1, DKK4, DMAC1, DNAJC6, DOCK3, DOK4, DOLPP1, DPP9, DRC10, DSC1, DTX1, DUS3L, DUSP14, EBF1, EBNA1BP2, ECE1, ECHDC2, ECHDC3, EDC3, EDEM3, EFCAB13, EFNA5, EGFR, EHBP1, EHD2, ELAVL3, ELFN1, ELK3, ELL, ELOA, ELOVL4, ELOVL6, EMCN, EML6, EMP2, ENAH, ENKD1, ENPEP, ENPP6, ENTREP1, EPAS1, EPB41L4B, EPHA2, EPHX1, ERC2, ERG28, ERGIC1, ERICH6, ERN1, ERRFI1, ETF1, ETS2, EXT1, EYA3, F2RL1, FABP1, FAHD2A, FAM107B, FAM20A, FAM20C, FAM221B, FAM222A, FAM240A, FAM241A, FAM241B, FAM50B, FAM81A, FASN, FBP2, FBXO7, FBXW5, FCER1G, FGD2, FGF12, FHL2, FLCN, FLNB, FMO5, FN1, FNDC3B, FNIP2, FOXB1, FTH1, FUOM, FURIN, FUT3, FXN, FZD5, FZR1, GALNT17, GALR3, GAMT, GAPVD1, GARRE1, GAS2L3, GCKR, GCLC, GCM1, GCOM1, GDF7, GDNF, GEMIN6, GFOD1, GFRA1, GHSR, GINS2, GIT2, GLCCI1, GLDC, GLG1, GLT1D1, GLT8D2, GMFB, GNE, GOLT1A, GPC6, GPI, GPR155, GPR18, GPX3, GRAMD4, GREM2, GRHL2, GRIN3B, GRK5, GSE1, GSG1L, GSTZ1, GTF2IRD1, GTPBP1, GUSB, H1-0, H6PD, HABP2, HDAC5, HEBP2, HECTD1, HEMK2, HGD, HGFAC, HINT3, HLF, HMCN2, HMGCS2, HNF1A, HS6ST1, HSD17B2, HSD3B1, HSP90AB1, HTRA3, ID2, IFFO2, IFNGR1, IGF1, IL17RB, IL17RE, IL1R1, IL2RB, IL33, IL6R, INPP5E, INSIG2, INSRR, IP6K3, IRF1, IRF2BP1, IRF2BPL, IRX5, ITGA5, ITGB5, ITPR2, JADE2, JARID2, JMJD1C, KBTBD13, KBTBD4, KCNB1, KCNC2, KCNE1, KCNH1, KCNH6, KCNJ11, KCNK17, KCNK5, KCNK9, KCNMA1, KCNN2, KDF1, KHNYN, KIAA1958, KIAA2013, KLF11, KLF13, KLF15, KLHDC10, KLHL11, KLHL13, KLHL2, KLHL29, KNG1, KY, LAG3, LAMA5, LARGE1, LAT, LATS2, LBP, LBR, LDB2, LDLRAD4, LIMD1, LIPC, LIPG, LMTK2, LONP2, LPP, LRAT, LRCOL1, LTBP1, LYSMD3, MAFB, MAN1C1, MANSC1, MANSC4, MAP1LC3B, MAP7, MAPKAP1, MAU2, MB, MBL2, MCFD2, MDH1, MEGF9, MEX3C, MFSD2A, MGAT4B, MGLL, MICAL2, MIP, MKLN1, MKNK2, MLH1, MLLT1, MMD, MN1, MOCS2, MPG, MPRIP, MRAP, MROH2B, MRPL15, MRPL33, MRPL40, MRPS10, MRPS33, MTHFD1, MTNR1B, MTR, MTSS1, MTSS2, MUC13, MXI1, MYCL, MYL7, MYLK, MYO15A, MYO18A, MYO7A, MYOZ3, N4BP1, NAPRT, NDEL1, NDRG1, NDUFB4, NDUFV2, NEDD4L, NEIL2, NFE2L2, NFIB, NFIC, NHLRC2, NKD1, NNMT, NOCT, NOPCHAP1, NOS1, NR1D1, NR2F2, NR3C1, NRIP1, NRTN, NSMCE4A, NSUN6, NTMT1, NTN1, NTN4, NUAK1, NUDT16L1, NUDT2, NUDT5, NUDT8, NUDT9, NUGGC, OLFML2B, ONECUT1, OPTC, OPTN, OR10J1, OR5AN1, OSBPL11, OTUD7B, PACS2, PALM2AKAP2, PANK1, PAPSS2, PAQR7, PARD3, PARN, PAWR, PCCA, PCDH1, PCK1, PDCD11, PDE8A, PDE9A, PDF, PDGFRB, PDK2, PDLIM1, PDLIM3, PDXDC1, PEPD, PER2, PEX16, PFDN4, PGCKA1, PGPEP1L, PHLDB3, PHYH, PI4K2B, PIEZO2, PIGL, PIGV, PIK3R1, PIM1, PIM3, PJA2, PKP2, PLEKHA2, PLEKHF1, PLEKHG1, PLIN1, PLIN2, PLPP1, PLXDC2, PLXNA2, PNOC, POFUT1, POLD4, POLDIP2, POLE, POLR2H, POLR3E, POMGNT2, PPARGC1A, PPM1F, PPM1L, PPP1R15B, PPP1R3C, PPP1R9B, PPP2R1B, PPP3R2, PPP6R2, PRDM2, PRDX6, PRG4, PRIMA1, PRKCE, PROCR, PRODH, PRPF4, PRR15, PSD3, PSD4, PSMA6, PSMD1, PSMG4, PTGIS, PTGR1, PTP4A1, PTPN1, PTPRG, PTTG1IP, PTTG2, PVR, PXDC1, QDPR, RAB25, RAB35, RAB4A, RAB8A, RAD23B, RAD51B, RAI1, RAI14, RALGAPA2, RALGPS2, RASA2, RASD1, RASEF, RASGEF1A, RBCK1, RBM33, RBM38, RDH12, RERE, RFESD, RFK, RFX2, RGMA, RGS12, RHOBTB3, RIMBP3B, RND3, RNF103, RNF144B, RNF152, RNF44, RNGTT, RNLS, RORA, RORC, RPF2, RPL22L1, RPL31, RPS29, RPS6KA3, RREB1, RSKR, RTL10, RTN4R, RUNDC3B, RUNX1, RXRA, S100P, SACK1F, SALL1, SAMHD1, SAP25, SAXO5, SCARB1, SCARB2, SDC1, SDCBP2, SEC14L2, SEC16B, SEC24A, SEC24D, SECISBP2, SELENOP, SEMA5B, SERBP1, SERP2, SERPINA12, SERPINA5, SERPINA6, SERPING1, SFXN5, SGCD, SH2B3, SH3BP4, SH3RF2, SHB, SHH, SIGIRR, SIGLEC15, SIK3, SIM1, SIRT5, SIVA1, SLC12A7, SLC13A5, SLC22A1, SLC22A23, SLC22A25, SLC23A2, SLC23A3, SLC25A1, SLC25A15, SLC29A1, SLC2A2, SLC35E1, SLC38A3, SLC38A4, SLC43A3, SLC46A3, SLC47A1, SLC4A4, SLC7A10, SLC7A14, SLC9A8, SLCO1B1, SLCO2B1, SMAD3, SMAD7, SMCO4, SMIM18, SMIM19, SMIM29, SMPD3, SMURF1, SNAP47, SNAPC4, SNRK, SNRPE, SNTB1, SNX14, SOD1, SORL1, SOWAHB, SOX10, SOX5, SOX7, SP3, SPAG9, SPATA32, SPATS2L, SPC24, SPEF2, SPMIP2, SPRYD7, SRD5A2, SREBF1, SRGAP1, SS18L1, SSR1, STAP2, STAT3, STMN4, STX1B, SUCLG2, SULF2, SUPT4H1, SVIL, SVOP, SYNE3, SYNPO, SYT12, TACC1, TAS2R60, TASP1, TAT, TATDN1, TBC1D10A, TBC1D14, TBC1D22A, TBC1D2B, TBXAS1, TC2N, TCEA3, TCF7L1, TCF7L2, TECTB, TEDC1, TEF, TENT4A, TET2, TEX264, TEX29, TFAP2C, TFEB, TGM2, THADA, THAP3, THRSP, THSD1, THUMPD3, TIGD2, TIMP3, TJP2, TLE2, TLR5, TLR9, TM2D3, TMEM100, TMEM120B, TMEM129, TMEM161A, TMEM186, TMEM200B, TMEM220, TMEM245, TMEM253, TMEM45A, TMEM52, TMEM63A, TMEM63B, TMEM87A, TNFSF11, TNIP1, TNIP2, TNRC6A, TNS4, TOB1, TOB2, TOM1L1, TOM1L2, TOR3A, TP53INP1, TP63, TPPP, TPSG1, TRA2B, TRAF3IP2, TRAF3IP3, TRAM2, TRAP1, TREX1, TRIB1, TRIM26, TRIM38, TRIM43, TRMT11, TRMT9B, TRMU, TRPM1, TRPM7, TRPV2, TSKU, TSPAN9, TSSK1B, TSTD2, TTC8, TTLL11, TTLL2, TTLL4, TTR, TUT7, TXNDC11, UBAC1, UGT2B10, ULK1, UNC93A, USF3, USP10, USP31, USP6NL, VAV2, VMAC, VPS37B, WDR26, WDR72, WDR91, WFIKKN2, WIPF1, WWC1, XPA, XRCC3, YWHAE, ZBP1, ZBTB16, ZBTB18, ZBTB40, ZCCHC2, ZCCHC24, ZFP36, ZFP36L1, ZFP36L2, ZFYVE19, ZHX2, ZMIZ1, ZNF385B, ZNF397, ZNF507, ZNF622, ZNF750, ZNF787, ZNRF2, ZNRF3, ZSCAN2, ZSCAN21, ZYG11B

Column: mmc8.xlsx-Supplementary_Table_11-Gene
Genes (344): ABCG5, ABHD13, ABHD17A, ABL1, ABTB1, ACBD4, ACTN4, ADCY7, ADO, AJUBA, ANKRD31, ANKRD42, ANKRD50, ANTXRL, ARFGEF1, ARHGAP4, ARL15, ARL16, ARL8B, ARMC6, ARMC7, ARMCX6, ARPC3, ASPH, BAP1, BBS9, BNIP3L, BRIP1, BROX, BTBD10, BUD31, C1QL1, CABIN1, CALCB, CAMTA1, CASP3, CBR1, CCDC38, CCND1, CDC42EP1, CDC73, CDS2, CEBPD, CFAP20DC, CFB, CHAF1B, CHCHD3, CHIC2, CHST1, CHST13, CIC, CMPK1, CMSS1, COL5A3, COMMD4, COMMD7, COPRS, COX17, COX18, CSNK1G1, CYB5R5, DCDC2, DDB2, DDX55, DENND10, DHX34, DIP2C, DNAJA1, DNAJB14, DNAJC17, DSCC1, DUSP14, DYNLL2, EDN1, EEF1E1, EEIG1, EHBP1L1, EID2, ELOVL1, ENSA, EPHA1, EPHB6, ERGIC3, ETAA1, EXOC6B, F2R, FAM171A2, FBXL4, FBXO30, FBXO43, FECH, FHIP2B, FN3K, FN3KRP, FNIP1, FOS, FUCA1, FZD5, FZD7, GOLGA2, GPATCH2L, GPR137B, GPRC5B, GPT, GTF3C3, GVQW3, GYS1, HECTD3, HELZ2, HMCN2, HNRNPDL, HS3ST3B1, HSD17B8, HSDL2, HSPB9, ICE2, IFFO2, IL5, ILK, INPPL1, IQGAP3, ISG15, ITGB2, ITSN1, JMY, JPT2, KATNBL1, KCNJ5, KCTD5, KIAA0930, KICS2, KIF1C, KIF24, KLHL17, KMT2A, KPNA5, LAMTOR2, LARS1, LATS2, LDLR, LIN54, LMNB2, LRRC46, LRRCC1, LSM10, MAP2K4, MAP2K7, MASP1, MAST3, MAT2A, MCFD2, MCU, MDH2, MED13L, MED21, MED22, MED24, MEGF6, MEPCE, METTL18, METTL25B, MICA, MISP3, MLNR, MOGAT3, MOGS, MRAP2, MRGPRF, MRPL28, MRPS23, MTF1, MYL6B, NAAA, NADK2, NARS2, NDUFB7, NEK7, NEURL2, NFKBIB, NIBAN2, NOA1, NOC3L, NOL9, NOSIP, NT5M, NUP43, OGFOD1, OST4, OSTC, OTUD3, PBXIP1, PCDHGB4, PEG3, PEX39, PFN4, PGM1, PHLDB2, PHPT1, PIGH, PIGW, PIP4K2A, PITPNM2, PLCL1, PNPLA4, POLA1, POLG2, POLR2K, PPIL3, PPM1J, PPP6C, PRELID1, PRKD3, PRPF8, PRR16, PSD, PSMC4, PTGES3L, PTPN23, RAB24, RAB38, RAD21, RAP1GAP, RARS1, RBBP7, RFX3, RICTOR, RIN3, RIPK2, RMND5B, RNF139, ROR1, RORC, RPL18, RTTN, SACK1D, SAFB2, SAMD5, SAMD9L, SAXO6, SCFD2, SDC4, SERF2, SERPINI1, SGSM1, SGSM2, SHOC2, SHPRH, SIGMAR1, SLC17A5, SLC25A20, SLC25A44, SLC26A2, SLC2A4RG, SLC35E4, SLC35G2, SLC35H1, SLC5A9, SLC6A20, SLC71A1, SLC7A11, SMUG1, SNAPC3, SNN, SNRPB, SNX13, SNX29, SP4, SPAG16, SPR, SREK1IP1, SSH3, SSRP1, STEAP1, SUMO2, SWAP70, TAF9B, TANGO2, TARS3, TBC1D10C, TBC1D17, TCEA3, TELO2, TEX30, TEX9, TIMM10, TLR5, TMCO1, TMEM121, TMEM176B, TMEM217, TMEM68, TMPRSS6, TMUB2, TNKS2, TOMM20L, TOP3A, TPMT, TRAF5, TRIM39, TRIM46, TRIM56, TRMT11, TSNARE1, TSPAN17, TSPYL4, TXNRD3, TYK2, UGGT2, ULBP2, UNC119, USF3, USHBP1, VASN, VAX2, VPS28, VPS9D1, VSNL1, VWA1, VWA3B, WASHC3, WBP2NL, WDR27, WDR83, YJU2B, YKT6, ZBTB12, ZDHHC16, ZFYVE21, ZFYVE9, ZMYM5, ZNF195, ZNF213, ZNF32, ZNF524, ZNF525, ZNF530, ZNF549, ZNF552, ZNF554, ZNF583, ZNF587, ZNF589, ZNF7, ZP3
